Paper: PMC4879142
Source: Rummagene, which extracts columns of genes from supplementary tables. Genes are given as human symbols even where the study used another organism, and not in the table's order.

Column: fimmu-07-00205.nxml--Chemokine
Caption: The constitutive release of 11 chemokines was investigated for all 79 patients (**2**)  Constitutive chemokine release by primary human AML cells; a summary of the results for the 79 unselected patients included in the present studyCCL2CCL3CCL4CCL5CCL28CXCL1CXCL2CXCL5CXCL8CXCL10CXCL11
Genes (11): CCL2, CCL28, CCL3, CCL4, CCL5, CXCL1, CXCL10, CXCL11, CXCL2, CXCL5, CXCL8
